Gene lists read by software from the paper's tables and supplementary files (Rummagene). Names were converted to human gene symbols, whatever the organism studied; row order is not kept.

Genes (13): C3 NUCLEOLIN C5 C9 C7 C4A PLAC8 BBS9 C2 TBL1XR1 SUPT20H C6 C12orf57
Column: v1.xml-TABLE_2-Sample

Paper: PMC3154836
